Source: Rummagene, which extracts columns of genes from supplementary tables. Genes are given as human symbols even where the study used another organism, and not in the table's order.

Genes (14): ACHE CHRM2 CHRNA4 CNR1 DRD2 EGFR HTR1A HTR2A MAOA MAOB NR3C1 OPRM1 PTGS2 SLC6A4
Column: molecules-27-02829.nxml--Target
Caption: The final ranking of the 14 targets in this core network (**Table 4**)  Ranking of all the 14 core targets in the PPI core networkSLC6A4CNR1ACHEHTR1ADRD2MAOACHRNA4NR3C1OPRM1HTR2AMAOBCHRM2PTGS2EGFR

Paper: PMC9102020
